Paper: PMC8690932
Source: Rummagene, which extracts columns of genes from supplementary tables. Genes are given as human symbols even where the study used another organism, and not in the table's order.

Column: thnov12p0277s2.xlsx-Sheet1-Gene_Name
Caption: Supplementary table  Click here for additional data file
Genes (868): AADAT, AASDHPPT, ABCA6, ABCC1, ABCC5, ABCD3, ABHD10, ABHD15, ABHD17B, ABHD3, ABI3BP, ABTB2, ACACA, ACAP2, ACKR4, ACOX1, ACSL3, ACSL4, ACTR6, ADAT1, ADGRF3, AGAP3, AGK, AGL, AHR, AJM1, AKAP11, ALCAM, ALDH3B2, ALDH6A1, ALG11, AMOT, ANKIB1, ANKRD44, ANLN, ANO6, ANXA3, AP3M1, AP4E1, AP5M1, APLN, APPBP2, AQP11, AQR, ARHGAP19, ARHGAP20, ARHGAP21, ARHGAP26, ARL15, ARMC1, ARMC8, ASB7, ASCC3, ASF1A, ASPM, ATAD2, ATAD2B, ATG2B, ATM, ATOSA, ATP10A, ATP10D, ATP11C, ATP2B4, ATP6V0D2, ATP8B1, ATP9A, ATR, B3GALNT1, B4GALT6, BAG4, BBC3, BBS1, BBS10, BGLAP, BICC1, BIRC3, BLTP1, BMI1, BORA, BRCA1, BRCA2, BROX, BRSK1, BRWD1, BTBD1, C18orf54, C2CD5, C2orf69, C4orf33, C5, C5orf34, C6orf62, CACNA2D1, CAPN7, CAPZA2, CARNMT1, CASD1, CASP8AP2, CBARP, CC2D2A, CCDC171, CCDC82, CCDC88A, CCNB3, CCNE2, CCNG1, CD274, CD74, CDC14A, CDC23, CDC42BPA, CDC7, CDK5R1, CDKL1, CENPI, CENPN, CEP135, CEP170, CEP192, CFAP53, CFD, CHAC1, CHAC2, CHCHD7, CHIC1, CHML, CHSY3, CHUK, CLASP2, CLDN12, CLTC, CMTR2, CNOT6, COG3, COG6, COL12A1, CPD, CPNE8, CRYBG3, CSNK1G3, CSRNP1, CTNNB1, CTSO, CUL2, CUL5, CYP1A1, CYP27B1, CYP39A1, DAAM2, DAPK3, DBF4, DBT, DCAF17, DCK, DCLRE1C, DCTN4, DCUN1D2, DCUN1D4, DDAH1, DDX17, DENND4A, DENND4C, DENND6A, DEPDC1, DEPDC1B, DGKH, DHTKD1, DHX33, DHX35, DHX58, DHX8, DICER1, DIMT1, DIS3, DISP1, DIXDC1, DMD, DMXL1, DMXL2, DNAJB14, DNAJC6, DNTTIP1, DOP1A, DPY19L1, DPY19L3, DPY19L4, DPYD, DTWD2, DTX3L, DYNC2H1, ECT2, EDEM3, EDRF1, EFCAB7, EFHC1, EFNA3, EFR3A, EIF2AK2, ELK4, ELP1, EMB, ENPP1, ENPP4, ENTPD1, ENTPD7, EOMES, EPB41, EPB41L5, EPC2, EPG5, EPHA3, EPS8L2, ERI1, ERI2, ERMARD, ESCO2, EXOG, EYA1, FAM110A, FAM135A, FAM171B, FAM177B, FAM185A, FAM220A, FAM8A1, FAM91A1, FANCB, FANCM, FAR1, FASTKD1, FAT1, FAT4, FAXC, FBN2, FBXL3, FBXL4, FBXL5, FBXO3, FBXO32, FBXW8, FCHO2, FDXACB1, FERRY3, FHIP2A, FIGN, FKRP, FLRT2, FLT1, FLVCR1, FOSL1, FOXQ1, FPGT, FRRS1, FRYL, FSTL4, G2E3, GAB3, GABARAPL1, GABPA, GAS2L3, GASK1B, GBP3, GCLM, GEN1, GINS3, GLI3, GLS, GMFB, GPAM, GPCPD1, GPD2, GPR180, GPRASP2, GPRASP3, GSTA4, GSTM1, GTF2A1, GTF3C3, GTPBP10, GUCY1A2, GUF1, GULP1, H2AC12, H2AC14, H2AC6, H2BC17, H4C14, HBEGF, HCFC2, HCN1, HEATR1, HEATR5A, HECTD2, HECTD4, HELB, HERC6, HGH1, HLA-G, HLTF, HMGA1, HPS5, HYCC2, HYKK, ICE2, ID3, IDE, IER3, IFIT1, IFT56, IFT80, IL11, IL1A, IL1RAP, IL23A, IL2RG, IL6ST, ING3, INO80D, INTS2, IPO11, IRAK4, ITGA11, ITGA5, ITGA6, IVD, IYD, JADE2, KAT2B, KBTBD6, KBTBD7, KBTBD8, KCNN4, KCTD11, KCTD18, KCTD20, KIAA0232, KIAA0408, KIDINS220, KIF14, KIF18A, KIF18B, KIF24, KIF4B, KLF12, KLHL11, KLHL15, KLHL25, KLHL27, KLHL42, KLHL9, KNL1, KNTC1, KPNA5, KSR2, LANCL2, LARS2, LATS1, LBR, LCLAT1, LDAH, LDB2, LEPR, LGALS14, LGALS3BP, LGR4, LGR5, LIF, LIFR, LIG4, LIMS4, LIN9, LMBRD2, LNPEP, LPAR1, LRBA, LRCH3, LRIF1, LRRC40, LRRC56, LRRC57, LRRC58, LRRK2, LTN1, LYPLA1, LYRM7, LYST, LZTFL1, MAN1A1, MAN2A1, MANEA, MAP3K2, MAP3K7, MAP4K3, MAPDA, MBLAC2, MBNL1, MCAT, MCCC2, MCM9, MDFIC, MED23, MET, METTL15, METTL16, MFAP3, MFSD2A, MFSD2B, MIB1, MIER3, MIF, MIGA1, MIGA2, MINPP1, MISO1, MISP3, MKRN3, MLH1, MMUT, MOB1B, MON2, MORC4, MPHOSPH9, MRPL35, MRTFB, MSH2, MSH5, MT1E, MT2A, MTBP, MTM1, MTMR2, MTMR6, MTMR8, MTNAP1, MTO1, MTR, MTREX, MTRR, MTX3, MYLIP, MYSM1, NAA16, NALCN, NAP1L3, NAPEPLD, NCAPD3, NCBP1, NCOA2, NDC1, NEDD1, NEK2, NEK7, NEK9, NEMP2, NEURL1B, NIBAN1, NLRC5, NNT, NOC3L, NR2C2, NR4A1, NSF, NSUN3, NSUN7, NT5C2, NTNG1, NUBPL, NUP160, NUP43, NUSAP1, OAS1, OAS3, OBI1, OGG1, OLFML3, OPHN1, ORC3, OSGEPL1, OXCT1, PALM, PAPOLG, PARP10, PARP14, PARP9, PAXBP1, PCDH18, PCDHB10, PCDHB2, PCGF6, PDE3A, PDE7B, PDGFRA, PDPK1, PDS5B, PELI2, PER3, PFKFB2, PGGT1B, PHACTR2, PHF20L1, PHKA2, PHKB, PHLDB3, PHLPP2, PI3, PI4K2B, PIH1D2, PIK3CA, PIK3R4, PIKFYVE, PKN2, PLAC1, PLAC8, PLAUR, PLCB1, PLEKHA1, PLEKHH2, PLS1, PLXNB1, PMS1, PNPT1, POGLUT1, POLD3, POLI, POLK, POLQ, POLR1B, POLR3B, PPIP5K2, PPL, PPP1R13L, PPP1R15A, PPP2R1B, PPP2R5B, PPP4R3B, PPP6R3, PREPL, PRIM2, PRKACB, PRKCA, PRKCH, PRKCI, PRKDC, PRMT6, PRMT9, PRR14L, PRSS35, PSAT1, PSMB10, PSME4, PTAR1, PTBP2, PTCD3, PTPRD, PTPRQ, PTPRU, PTX3, PUS10, PXMP2, PYGO1, RAB11FIP2, RACGAP1, RAD1, RAD18, RANBP17, RANBP2, RANBP6, RASGRF2, RASGRP3, RB1, RBL1, RBL2, RBM12B, RBM41, RCBTB1, RDH10, RECK, RELB, REV3L, RFC3, RFWD3, RFX7, RGL4, RGPD1, RGPD2, RGPD3, RGS4, RIF1, RIMOC1, RLIM, RMI1, RNF17, RNF43, RNFT1, RNPC3, RP2, RPGRIP1L, RPL7L1, RRN3, RTN4RL2, S100A3, SACK1D, SAMHD1, SAR1B, SASH1, SCFD2, SCRN3, SDC4, SDR42E1, SEC23A, SELENOI, SEMA3A, SEMA3D, SENP1, SENP7, SEPSECS, SERINC5, SETD9, SETX, SFT2D2, SGCB, SGK3, SGPP1, SHANK1, SIPA1L1, SKA1, SKIDA1, SKP2, SLC12A2, SLC16A14, SLC25A24, SLC25A32, SLC25A51, SLC25A52, SLC2A12, SLC30A4, SLC30A6, SLC30A7, SLC35E2B, SLC35F5, SLC44A1, SLC9A9, SLF2, SLFN12, SLIT2, SLX4IP, SMAD5, SMARCA2, SMCHD1, SMG1, SMG8, SMIM15, SMIM17, SNAPC5, SNCAIP, SNRK, SNRNP25, SNX13, SNX19, SNX6, SOCS4, SOCS5, SOCS6, SP110, SPATA20, SPECC1L, SPIN4, SPRTN, SPSB1, SRBD1, SRD5A3, SRSF10, SRSF12, SS18L1, SSPN, STAT1, STC1, STIL, STK26, STK38L, STON1, STX1A, STYX, SULF2, SWT1, SYDE2, SYNJ1, SYS1, SYTL3, TAF2, TAF8, TAF9B, TANGO6, TAPT1, TARBP1, TASOR, TASOR2, TBC1D24, TBC1D32, TBC1D4, TBCE, TBCEL, TBCK, TCAIM, TDRD7, TECTA, TGFB3, THAP10, THAP5, THAP6, THAP8, THBS1, TIA1, TIAM1, TIMELESS, TJP1, TMCC2, TMED8, TMEM135, TMEM145, TMEM167B, TMEM170B, TMEM184C, TMEM67, TMLHE, TMPO, TMTC3, TMX3, TNFRSF19, TNFSF18, TNIP1, TNKS2, TOR1AIP2, TRAM2, TRAPPC8, TRIL, TRIM22, TRIM43, TRMT13, TRPC1, TRPC6, TRPM7, TSTD2, TTBK2, TTC12, TTC21B, TTC8, TTF2, TTK, TTPAL, TUBE1, TUBGCP5, TWF1, TXNDC16, TXNDC9, TXNL4B, UBA6, UBE2Q2, UBR1, UBR2, UBR3, UBXN2B, UEVLD, UHMK1, ULK2, UPP1, URB1, URB2, USP25, USP33, USP34, USP38, USP45, USP46, UTP20, VANGL1, VCPIP1, VGF, VPS13A, VPS13B, VPS13C, VPS13D, VPS50, VPS54, VWA8, WASHC4, WASHC5, WDCP, WDFY3, WDHD1, WDPCP, WDR11, WDR44, WDR54, WDR5B, WDR7, WDR82, WFDC3, WRN, WWC2, XPO4, XXYLT1, YES1, YOD1, YTHDC2, ZBED8L, ZBTB11, ZBTB26, ZBTB33, ZBTB38, ZBTB6, ZC3H12A, ZCCHC10, ZCCHC4, ZDHHC13, ZDHHC21, ZFC3H1, ZFP1, ZFP14, ZFP90, ZFPM1, ZFYVE16, ZFYVE26, ZHX1, ZKSCAN8, ZMPSTE24, ZMYM1, ZMYM4, ZMYM6, ZNF181, ZNF215, ZNF233, ZNF235, ZNF260, ZNF280C, ZNF280D, ZNF286A, ZNF322, ZNF35, ZNF415, ZNF45, ZNF451, ZNF518B, ZNF530, ZNF566, ZNF580, ZNF594, ZNF599, ZNF613, ZNF626, ZNF644, ZNF678, ZNF680, ZNF699, ZNF70, ZNF708, ZNF776, ZNF780A, ZNF780B, ZNF81, ZNF85, ZNF888, ZRANB2, ZWILCH, ZYG11B, ZZEF1, ZZZ3
